Paper: PMC12884963
Source: Rummagene, which extracts columns of genes from supplementary tables. Genes are given as human symbols even where the study used another organism, and not in the table's order.

Column: peerj-14-20672-s007.xlsx-Sheet1-GENE
Genes (40): ALKBH1, ALKBH3, ALKBH5, ALYREF, CBLL1, DNMT1, DNMT3A, DNMT3B, ELAVL1, FMR1, FTO, HNRNPA2B1, HNRNPC, IGF2BP1, LRPPRC, METTL14, METTL3, NOP2, NSUN2, NSUN3, NSUN4, NSUN5, NSUN6, NSUN7, RBM15, RBM15B, TET2, TRDMT1, TRMT10C, TRMT6, TRMT61A, TRMT61B, VIRMA, WTAP, YTHDC1, YTHDC2, YTHDF1, YTHDF2, YTHDF3, ZC3H13
